Paper: PMC12531931
Gene lists read by software from the paper's tables and supplementary files (Rummagene). Names were converted to human gene symbols, whatever the organism studied; row order is not kept.

Column: BTPR-41-e70042-s001.pdf-0-Unnamed_0
Genes (30): ANP32B, CHD5, DMC1, FOXA3, GTF2H5, H1-2, H1-4, H2AC25, H2AC8, H2BC11, H2BC13, H2BC15, H2BC17, H2BC21, H2BC4, H2BC6, H2BC7, H2BC8, H2BC9, HMGB1, ITGB3BP, MED20, MED23, MYC, NFE2, PARP1, PARP10, PRIMPOL, SMARCB1, VCPIP1

Column: BTPR-41-e70042-s001.pdf-1-Gene_name
Genes (24): APLF, H3C1, H3C10, H3C12, H3C13, H3C14, H3C15, H3C6, H3C7, H4C11, H4C12, H4C14, H4C15, H4C16, H4C4, H4C5, H4C8, H4C9, HDAC5, HDAC8, KDM5B, KDM6B, MBTD1, SGF29

Column: BTPR-41-e70042-s001.pdf-2-Gene
Genes (36): C2, C3, C5AR1, CFB, CHGA, CXCL11, F2, GBP2, H2BC11, H2BC12, H2BC12L, H2BC21, H2BC4, H2BC6, H2BC7, H2BC8, IFI44, IL18, IL1A, IL22RA1, IL23R, IL6R, IL7R, IRAK3, IRF5, IRF8, LEAP2, LTA, LYG1, NFKB2, NFKBIL1, NLRP3, SEMG1, SLPI, SSC5D, TNFSF4

Column: BTPR-41-e70042-s001.pdf-4-Unnamed_0
Genes (7): PRKAA1, RCC1L, SARS2, TACO1, TIMM10B, TOMM20, TRUB2

Column: BTPR-41-e70042-s001.pdf-5-Unnamed_0
Genes (29): ACTN3, ADCY10, ATP5MC2, ATP5ME, COA3, COX16, COX6B2, COX8C, MT-ND1, MT-ND2, MT-ND3, MT-ND5, MT-ND6, NDUFA1, NDUFA12, NDUFAF1, NDUFAF3, NDUFAF7, NDUFAF8, NDUFB2, NDUFC1, NDUFC2, NDUFS2, NDUFS4, NDUFS5, NDUFS7, UQCC3, UQCR10, UQCRB

Column: BTPR-41-e70042-s001.pdf-6-Gene_name
Genes (29): ANTKMT, CBFA2T3, CTPS1, CYBA, DMAC1, DNAJC15, DTYMK, FXN, IDH1, LYRM7, ME3, NIPSNAP2, NME3, NME4, NME9, NUPR1, OGDHL, OMA1, PARP1, PET117, PPARA, PPARGC1A, STMP1, SUCLG2, TACO1, TRPV4, TYMS, UCKL1, UCN
